Paper: PMC4308423
Source: Rummagene, which extracts columns of genes from supplementary tables. Genes are given as human symbols even where the study used another organism, and not in the table's order.

Column: v1.xml-Table_3-Gene
Genes (24): ARRB2, B4GALT5, CLEC2B, DAPK1, DSG2, EPDR1, EPS8, FNBP1, FOXN3, LPAR6, MBNL1, MGAT5, PDE7A, PIAS1, RALGPS2, RAPGEF2, RHOQ, SCD5, SLC33A1, STX16, TPD52, UCHL1, ZNF207, ZNF652
